Gene lists read by software from the paper's tables and supplementary files (Rummagene). Names were converted to human gene symbols, whatever the organism studied; row order is not kept.

Genes (9): CXCL1, MMP9, CCL19, CX3CL1, GAPDH, ACTB, CCL21, CXCL2, CCL2
Column: nihms-1548799.nxml--Gene
Caption: CCL2CX3CL1CXCL1CXCL2CCL19CCL21MMP-9VCAMICAMGAPDHACTB

Paper: PMC7604877
